Paper: PMC5823669
Source: Rummagene, which extracts columns of genes from supplementary tables. Genes are given as human symbols even where the study used another organism, and not in the table's order.

Column: oncotarget-09-9177-s004.xlsx-Sheet1-Supplementary_Table_3_Transcripts_proteins_in_expression_plasmids
Caption: site-directed mutagenesis to obtain an N-terminal Flag tag. The final constructs are detailed in **Supplementary Table 3**
Genes (16): AIP, CBR1, DSTN, EEF1G, HSP90AA1, HSP90AB1, HSPA5, HSPA8, HSPA9, NEFL, NME1, PRKACA, SOD1, TUBB, TUBB2A, VAPA
